Source: Rummagene, which extracts columns of genes from supplementary tables. Genes are given as human symbols even where the study used another organism, and not in the table's order.

Genes (18): AFP CD44 FAS G6PC1 GCGR GCK GUSB GYS1 HMGCS2 INSR PCK2 PKLR PKM PROM1 PTBP1 PYGL SRSF2 SRSF3
Column: 41419_2025_8031_MOESM1_ESM.docx-2-Supplementary_Table_4_Sequences_of_primers_used_for_RT-qPCR

Paper: PMC12504625
